Paper: PMC4039055
Source: Rummagene, which extracts columns of genes from supplementary tables. Genes are given as human symbols even where the study used another organism, and not in the table's order.

Column: 1741-7015-12-90.nxml--Drug
Caption: MDD to BD may have important caveats in the use of these markers. Table **4**  Genetic markers associated with antidepressant responseAntidepressantHTR2ASLC6A4FKBP5ABCB1424
Genes (8): NTRK2, HTR2C, GSK3B, CREB1, SLC6A4, CYP2C19, HTR2A, GRIA2
